Paper: PMC6955372
Source: Rummagene, which extracts columns of genes from supplementary tables. Genes are given as human symbols even where the study used another organism, and not in the table's order.

Column: pnas.1909145117.sd03.xlsx-REC_scores-target_id; pnas.1909145117.sd03.xlsx-BRCA_regression-gene_id; pnas.1909145117.sd03.xlsx-LIHC_regression-gene_id; pnas.1909145117.sd03.xlsx-LUAD_regresssion-gene_id; pnas.1909145117.sd03.xlsx-LUSC_regression-gene_id
Genes (53): ABI2, ADAMTS14, ADAMTS15, ADAMTS2, APP, ARAP2, ARHGAP32, BAIAP2, CAPN5, CD47, CKAP5, CLASP1, COL1A1, COL1A2, COL4A2, COL4A5, COL5A1, COL5A2, COL8A1, CRTAP, CTNNA1, DIAPH2, DIAPH3, DST, FLNA, ITGA5, ITGAV, ITGB1, ITGB8, LAMC1, LIN7B, LOXL2, LOXL4, MAPRE1, NCKAP1, NET1, NID1, NUP160, OPHN1, P3H1, PAK1, PDGFA, PDGFB, PLOD2, PTK2, ROCK2, SPARC, TGFB2, TGFBR1, THBS1, TPM1, VCAN, YWHAZ
